Gene lists read by software from the paper's tables and supplementary files (Rummagene). Names were converted to human gene symbols, whatever the organism studied; row order is not kept.

Genes (15): HLA-DPB1, PSMB8, HLA-DQB1, HLA-DOB, HLA-DRA, GYS1, HLA-DQB2, HLA-DQA2, FOXJ2, TAP1, HLA-DMB, SLC39A7, C4A, DLL1, ELL3
Column: 13073_2025_Article_1590.nxml-Table_1-Gene

Paper: PMC12801672
